Paper: PMC10629479
Source: Rummagene, which extracts columns of genes from supplementary tables. Genes are given as human symbols even where the study used another organism, and not in the table's order.

Column: pr3c00461.nxml-Table_2-gene_names
Genes (27): CPVL, LELP1, SUCLG1, BHMT, IQCF1, GPD2, COX7C, TPPP2, PGP, SSMEM1, ACTL9, ALMS1, LRRC74A, EQTN, CTSF, TMCO2, FAM209A, SPAG16, COX7A2L, PGK2, CYCS, TSPAN8, LRRC37A, PPP1R2, SPA17, HSPB9, ALDOC

Column: pr3c00461.nxml-Table_3-gene_names
Genes (31): SNRPD1, CCT6B, TCP1, H4C9, APOA1, IDH3G, CFAP210, ACSL6, NDUFB8, ABHD16B, ATP1A4, VKORC1L1, OAZ3, SLC25A12, PSMB4, DNAI7, VAMP3, IL4I1, ODAD4, H2BC21, FAM162A, REXO2, HSP90AA1, TSSK6, PSMA4, OPLAH, HSP90B1, RGS22, SLC25A10, TBC1D21, UBXN6

Column: pr3c00461.nxml-Table_4-gene_names
Genes (7): EQTN, LELP1, TPPP2, HSP90AA1, SPAG16, SSMEM1, COX7C
